Paper: PMC8750066
Gene lists read by software from the paper's tables and supplementary files (Rummagene). Names were converted to human gene symbols, whatever the organism studied; row order is not kept.

Column: Table_1.xlsx-Supplementary_Table_3-Unnamed_2
Caption: 0–21 were characterized ( Figure 1B ). Based on the known cell markers ( **Supplementary Table S1**)  Click here for additional data file
Genes (20): FOS, PTTG1IP, PPRC1, GIMAP8, TYMS, NOP16, NMD3, MYBL2, PDIA6, CXCL10, PDIA4, TIPE2, RAD51, CD3E, MICAL2, PNO1, TNFSF14, CALR, MOG, MIS12

Column: Table_1.xlsx-Supplementary_Table_4-Unnamed_2
Caption: 0–21 were characterized ( Figure 1B ). Based on the known cell markers ( **Supplementary Table S1**)  Click here for additional data file
Genes (13): SHISA4, SALL1, HAUS1, ITGAM, DCK, PRM1, JUN, FOS, RGS8, HAVCR1, MYC, TK1, PLK3

Column: Table_1.xlsx-Supplementary_Table_7-Unnamed_1
Caption: 0–21 were characterized ( Figure 1B ). Based on the known cell markers ( **Supplementary Table S1**)  Click here for additional data file
Genes (7): CD40, RAG1, RAG2, TCF3, EBF1, XBP1, IKZF1

Column: Table_1.xlsx-Supplementary_Table_8-Unnamed_3
Caption: 0–21 were characterized ( Figure 1B ). Based on the known cell markers ( **Supplementary Table S1**)  Click here for additional data file
Genes (11): RGS8, VKORC1, KSR1, RASD1, PLK2, CEACAM6, PCLAF, CXCR5, GFI1, H2AX, PIGR

Column: Table_1.xlsx-Supplementary_Table_11-Unnamed_3
Caption: 0–21 were characterized ( Figure 1B ). Based on the known cell markers ( **Supplementary Table S1**)  Click here for additional data file
Genes (10): SRPRA, SRP72, SEC61A1, SPCS2, SRP19, SRPRB, SPCS1, SPCS3, SEC62, SRP54

Column: Table_1.xlsx-Supplementary_Table_13-Unnamed_5
Caption: 0–21 were characterized ( Figure 1B ). Based on the known cell markers ( **Supplementary Table S1**)  Click here for additional data file
Genes (32): TEF, KLF3, PAX5, HES4, FOSL2, NUCB2, RERE, ZBTB20, HIVEP1, ETS1, ATF6, ATF4, TBX21, KLF2, YBX1, E2F4, FOSL1, DDIT3, XBP1, EGR3, EGR1, MYB, FOSB, RARA, IRF8, NFATC3, SOX4, HOPX, MAFK, TCF7, MXD4, TP53

Column: Table_1.xlsx-Supplementary_Table_17-Unnamed_3
Caption: 0–21 were characterized ( Figure 1B ). Based on the known cell markers ( **Supplementary Table S1**)  Click here for additional data file
Genes (13): CD3E, TNF, CDC42, MAP3K14, CD247, FYN, PTPN6, GRB2, GRAP2, CD3D, NFKBIE, PIK3R1, PIK3R5
